Paper: PMC6421936
Source: Rummagene, which extracts columns of genes from supplementary tables. Genes are given as human symbols even where the study used another organism, and not in the table's order.

Column: medscimonitbasicres-25-76.nxml--Gene; medscimonitbasicres-25-76.nxml--Unnamed_0
Caption: **Table 3**  Correlation analyses of the interactions between components of the endocannabinoid system in normal myometrium and fibroid tissueNormalAEAOEAPEACB1CB2GPR55TRPV1NAPE-PLDFAAH
Genes (6): CNR1, CNR2, FAAH, GPR55, NAPEPLD, TRPV1
